Gene lists read by software from the paper's tables and supplementary files (Rummagene). Names were converted to human gene symbols, whatever the organism studied; row order is not kept.

Genes (11): CCNG2, BBC3, SERPINE1, SESN2, GADD45G, PMAIP1, GADD45A, THBS1, PPM1D, GADD45B, IGFBP3
Column: 41392_2022_1231_MOESM1_ESM.docx-2-Gene_Name; 41392_2022_1231_MOESM2_ESM.docx-2-Gene_Name
Caption: and TOP1 of Doxorubicin20,21 ranked 23rd and 12th with the keyword “anticancer” (Supplementary Fig. **1a–c**)  Revised Supplementary - Clean

Paper: PMC9895061
